Paper: PMC5482156
Source: Rummagene, which extracts columns of genes from supplementary tables. Genes are given as human symbols even where the study used another organism, and not in the table's order.

Column: mmr-16-01-0523.nxml--Gene_symbol
Caption: I. The top 50 upregulated and downregulated DEGs were listed in Tables II and **III**  Top 50 downregulated genes [log2 (fold change) <-1 and adjusted P-value <0.01]PRG2CA2MS4A3PRTN3CST7IL32RNASE2COX7A2CEBPEEPB41L2AZU1GBE1CCR8CFDS100PALOX5APRRAGASRGNNDRG1BNIP3TEX30CORO2ABPIKBTBD11EBPSERINC5P4HBITM2ARXRAICAM3ATF5WWP1ARFGEF1PRDX2SYKMX2LMO2CCNE2DGAT1EFR3APTDSS1HLA-ACYB5ATNFAIP8PEX2MAD1L1SAT1NCALDCEBPDIKZF1
Genes (50): ICAM3 NDRG1 AZU1 IKZF1 CEBPE SRGN TEX30 HLA-A CA2 EPB41L2 NCALD S100P SYK CYB5A CEBPD PTDSS1 ATF5 PRTN3 RNASE2 CFD SAT1 KBTBD11 SERINC5 PRG2 CST7 TNFAIP8 MAD1L1 BNIP3 COX7A2 CCR8 EFR3A IL32 EBP PRDX2 P4HB RXRA PEX2 GBE1 MS4A3 CCNE2 ARFGEF1 ITM2A CORO2A RRAGA DGAT1 MX2 ALOX5AP BPI LMO2 WWP1
